Paper: PMC6060367
Gene lists read by software from the paper's tables and supplementary files (Rummagene). Names were converted to human gene symbols, whatever the organism studied; row order is not kept.

Column: fgene-09-00241.nxml--Gene_symbol
Caption: (Bio-Rad, Munich, Germany) to validate array-predicted mRNA abundances. The software Pyrosequencing Assay Design (version **1**)  Gene-specific qPCR primers used in this studyAHSA1DDIT4aDNAJA4DUSP1FOSL2HP*HSPA1AaPPP1R15ARGNSERPINH1a*
Genes (6): AHSA1 DNAJA4 DUSP1 FOSL2 PPP1R15A RGN
